Paper: PMC12391393 (part 2 of 2)
Source: Rummagene, which extracts columns of genes from supplementary tables. Genes are given as human symbols even where the study used another organism, and not in the table's order.

Column: 41467_2025_63315_MOESM6_ESM.xlsx-Supplementary_Data_4-Unnamed_18
Genes (87): FAU, MRPL13, RPL10, RPL10A, RPL10L, RPL11, RPL12, RPL13, RPL13A, RPL14, RPL15, RPL17, RPL18, RPL18A, RPL19, RPL21, RPL22, RPL22L1, RPL23, RPL23A, RPL24, RPL26, RPL26L1, RPL27, RPL27A, RPL28, RPL29, RPL3, RPL30, RPL31, RPL32, RPL34, RPL35, RPL35A, RPL36, RPL36A, RPL36AL, RPL37, RPL37A, RPL38, RPL39, RPL3L, RPL4, RPL41, RPL5, RPL6, RPL7, RPL7A, RPL8, RPL9, RPLP0, RPLP1, RPLP2, RPS10, RPS11, RPS12, RPS13, RPS15, RPS15A, RPS16, RPS17, RPS18, RPS19, RPS2, RPS20, RPS21, RPS23, RPS24, RPS25, RPS26, RPS27, RPS27A, RPS27L, RPS28, RPS29, RPS3, RPS3A, RPS4X, RPS4Y1, RPS5, RPS6, RPS7, RPS8, RPS9, RPSA, RSL24D1, UBA52

Column: 41467_2025_63315_MOESM6_ESM.xlsx-Supplementary_Data_4-Unnamed_19
Genes (27): ABT1, BMS1, BOP1, ERI1, ERI2, ERI3, EXOSC10, EXOSC2, EXOSC3, EXOSC7, EXOSC8, EXOSC9, KRI1, NHP2, NOB1, NOL9, NOP14, NOP9, RCL1, RPP40, RPS21, RRP36, RRS1, TBL3, TSR1, UTP20, UTP23

Column: 41467_2025_63315_MOESM6_ESM.xlsx-Supplementary_Data_4-Unnamed_20
Genes (15): ABT1, BMS1, BOP1, KRI1, NOL9, NOP14, NOP9, RCL1, RPP40, RPS21, RRS1, TBL3, TSR1, UTP20, UTP23

Column: 41467_2025_63315_MOESM6_ESM.xlsx-Supplementary_Data_4-Unnamed_21
Genes (35): ABT1, BOP1, C1D, EIF6, ERI1, ERI2, ERI3, EXOSC10, EXOSC2, EXOSC3, EXOSC4, EXOSC7, EXOSC8, EXOSC9, FTSJ3, KRI1, LAS1L, MAK16, MPHOSPH6, MTREX, NOL9, NOP14, NOP9, NSA2, PES1, PRKDC, RCL1, RPF1, RPP40, RPS21, RRP15, RRS1, URB1, UTP20, WDR12

Column: 41467_2025_63315_MOESM6_ESM.xlsx-Supplementary_Data_4-Unnamed_22
Genes (24): ABT1, BOP1, ERI1, ERI2, ERI3, EXOSC10, EXOSC2, EXOSC3, EXOSC7, EXOSC8, EXOSC9, FTSJ3, KRI1, NOL9, NOP14, NOP9, PES1, RCL1, RPP40, RPS21, RRS1, URB1, UTP20, WDR12

Column: 41467_2025_63315_MOESM6_ESM.xlsx-Supplementary_Data_4-Unnamed_23
Genes (15): BOP1, DDX18, FTSJ3, GTPBP4, NIFK, NOL9, PES1, RPF2, RPL35, RPL7, RPL7L1, URB1, WDR12, ZNHIT3, ZNHIT6

Column: 41467_2025_63315_MOESM6_ESM.xlsx-Supplementary_Data_4-Unnamed_24
Genes (37): ABT1, BMS1, BYSL, DCAF13, DHX37, ERCC2, GTF2H5, HEATR1, HELB, KRI1, LOC102724159, MRPS11, NGDN, NOL10, NOP14, NOP9, PWP2, RCL1, RPP40, RPS14, RPS16, RPS19, RPS21, RPS8, RRP36, RRS1, SLX9, TBL3, TSR1, TSR2, UTP20, UTP23, UTP25, UTP3, UTP4, UTP6, WDR46

Column: 41467_2025_63315_MOESM6_ESM.xlsx-Supplementary_Data_4-Unnamed_25
Genes (16): BUD23, DIMT1, HEATR1, KAT2B, METTL18, NUDT16, RIOK1, RIOK2, SHQ1, SIRT7, TRMT112, USP36, UTP15, WDR43, WDR75, YTHDF2

Column: 41467_2025_63315_MOESM6_ESM.xlsx-Supplementary_Data_4-Unnamed_26
Genes (15): DDX11, DEDD, IPPK, MACROH2A1, MACROH2A2, MARS1, MTOR, NOL11, NOP53, NUCLEOLIN, PIH1D1, PWP1, SIRT7, SMARCA4, SMARCB1

Column: 41467_2025_63315_MOESM6_ESM.xlsx-Supplementary_Data_4-Unnamed_27
Genes (23): BUD23, DIMT1, EMG1, FBL, FBLL1, FDXACB1, FTSJ3, METTL15, METTL16, METTL25B, METTL5, MRM1, MRM2, MRM3, NOP2, NSUN3, NSUN4, NSUN5, TFB1M, TFB2M, TRMT112, TRMT61B, ZCCHC4

Column: 41467_2025_63315_MOESM6_ESM.xlsx-Supplementary_Data_4-Unnamed_28
Genes (34): BUD23, DIMT1, DKC1, EMG1, FBL, FBLL1, FDXACB1, FTSJ3, GAR1, METTL15, METTL16, METTL25B, METTL5, MRM1, MRM2, MRM3, NAF1, NAT10, NHP2, NOP10, NOP2, NSUN3, NSUN4, NSUN5, RPUSD1, RPUSD2, RPUSD3, RPUSD4, TFB1M, TFB2M, TRMT112, TRMT61B, TSR3, ZCCHC4

Column: 41467_2025_63315_MOESM6_ESM.xlsx-Supplementary_Data_4-Unnamed_29
Genes (24): DKC1, FBL, FBLL1, GAR1, LSM6, MPHOSPH10, NAF1, NHP2, NOLC1, NOP10, NOP56, NOP58, POP1, POP4, POP5, POP7, RPP25, RPP25L, RPP30, RPP38, RPP40, RRP9, SNRNP40, SNU13

Column: 41467_2025_63315_MOESM6_ESM.xlsx-Supplementary_Data_4-Unnamed_30
Genes (88): ACTB, BAZ1B, DDX21, DEK, EP300, ERCC6, GSK3B, H2AB1, H2AC14, H2AC20, H2AC4, H2AC6, H2AC7, H2AC8, H2AJ, H2AX, H2AZ1, H2AZ2, H2BC1, H2BC10, H2BC11, H2BC12, H2BC12L, H2BC13, H2BC14, H2BC15, H2BC17, H2BC21, H2BC26, H2BC3, H2BC4, H2BC5, H2BC6, H2BC7, H2BC8, H2BC9, H3-3A, H3-3B, H3C1, H3C10, H3C11, H3C12, H3C13, H3C14, H3C15, H3C2, H3C3, H3C4, H3C6, H3C7, H3C8, H4C1, H4C11, H4C12, H4C13, H4C14, H4C15, H4C2, H4C3, H4C4, H4C5, H4C6, H4C8, H4C9, KAT2A, KAT2B, MYBBP1A, MYO1C, POLR1A, POLR1B, POLR1C, POLR1D, POLR1E, POLR1F, POLR1G, POLR1H, POLR2E, POLR2F, POLR2H, POLR2K, POLR2L, SF3B1, SMARCA5, TAF1A, TAF1B, TAF1C, TAF1D, TBP

Column: 41467_2025_63315_MOESM6_ESM.xlsx-Supplementary_Data_4-Unnamed_31
Genes (73): CBX3, CHD3, CHD4, EHMT2, ERCC6, GATAD2A, GATAD2B, H2AB1, H2AC14, H2AC20, H2AC4, H2AC6, H2AC7, H2AC8, H2AJ, H2AX, H2AZ1, H2AZ2, H2BC1, H2BC10, H2BC11, H2BC12, H2BC12L, H2BC13, H2BC14, H2BC15, H2BC17, H2BC21, H2BC26, H2BC3, H2BC4, H2BC5, H2BC6, H2BC7, H2BC8, H2BC9, H3-3A, H3-3B, H3C1, H3C10, H3C11, H3C12, H3C13, H3C14, H3C15, H3C2, H3C3, H3C4, H3C6, H3C7, H3C8, H4C1, H4C11, H4C12, H4C13, H4C14, H4C15, H4C2, H4C3, H4C4, H4C5, H4C6, H4C8, H4C9, HDAC1, HDAC2, MBD3, MTA1, MTA2, MTA3, RBBP4, RBBP7, TTF1

Column: 41467_2025_63315_MOESM6_ESM.xlsx-Supplementary_Data_4-Unnamed_32
Genes (60): BMS1, BUD23, DCAF13, DDX47, DDX49, DDX52, DHX37, DIMT1, DKC1, EMG1, FBL, FCF1, GAR1, HEATR1, IMP3, IMP4, KRR1, MPHOSPH10, NAT10, NHP2, NOC4L, NOL11, NOL6, NOP10, NOP14, NOP2, NOP56, NOP58, PDCD11, PNO1, PWP2, RCL1, RPS14, RPS2, RPS6, RPS7, RPS9, RRP36, RRP7A, RRP9, SNU13, TBL3, THUMPD1, TRMT112, TSR3, UTP11, UTP14A, UTP14C, UTP15, UTP18, UTP20, UTP25, UTP3, UTP4, UTP6, WDR3, WDR36, WDR43, WDR46, WDR75

Column: 41467_2025_63315_MOESM6_ESM.xlsx-Supplementary_Data_4-Unnamed_33
Genes (203): BMS1, BOP1, BUD23, BYSL, C1D, CSNK1D, CSNK1E, DCAF13, DDX21, DDX47, DDX49, DDX52, DHX37, DIMT1, DIS3, DKC1, EBNA1BP2, ELAC2, EMG1, ERI1, EXOSC1, EXOSC10, EXOSC2, EXOSC3, EXOSC4, EXOSC5, EXOSC6, EXOSC7, EXOSC8, EXOSC9, FAU, FBL, FCF1, FTSJ3, GAR1, GNL3, HEATR1, HSD17B10, IMP3, IMP4, ISG20L2, KRR1, LAS1L, LTV1, MPHOSPH10, MPHOSPH6, MRM1, MRM2, MRM3, MTERF4, MTREX, NAT10, NHP2, NIP7, NOB1, NOC4L, NOL11, NOL12, NOL6, NOL9, NOP10, NOP14, NOP2, NOP56, NOP58, NSUN4, NUCLEOLIN, PDCD11, PELP1, PES1, PNO1, PRORP, PWP2, RBM28, RCL1, RIOK1, RIOK2, RIOK3, RPL10, RPL10A, RPL10L, RPL11, RPL12, RPL13, RPL13A, RPL14, RPL15, RPL17, RPL18, RPL18A, RPL19, RPL21, RPL22, RPL22L1, RPL23, RPL23A, RPL24, RPL26, RPL26L1, RPL27, RPL27A, RPL28, RPL29, RPL3, RPL30, RPL31, RPL32, RPL34, RPL35, RPL35A, RPL36, RPL36A, RPL36AL, RPL37, RPL37A, RPL38, RPL39, RPL39L, RPL3L, RPL4, RPL41, RPL5, RPL6, RPL7, RPL7A, RPL8, RPL9, RPLP0, RPLP1, RPLP2, RPP14, RPP21, RPP25, RPP30, RPP38, RPP40, RPS10, RPS11, RPS12, RPS13, RPS14, RPS15, RPS15A, RPS16, RPS17, RPS18, RPS19, RPS2, RPS20, RPS21, RPS23, RPS24, RPS25, RPS26, RPS27, RPS27A, RPS27L, RPS28, RPS29, RPS3, RPS3A, RPS4X, RPS4Y1, RPS4Y2, RPS5, RPS6, RPS7, RPS8, RPS9, RPSA, RRP1, RRP36, RRP7A, RRP9, SENP3, SNU13, TBL3, TEX10, TFB1M, THUMPD1, TRMT10C, TRMT112, TSR1, TSR3, UBA52, UTP11, UTP14A, UTP14C, UTP15, UTP18, UTP20, UTP25, UTP3, UTP4, UTP6, WDR12, WDR18, WDR3, WDR36, WDR43, WDR46, WDR75, XRN2

Column: 41467_2025_63315_MOESM6_ESM.xlsx-Supplementary_Data_4-Unnamed_34
Genes (103): ACTB, BAZ1B, CBX3, CHD3, CHD4, DDX21, DEK, EHMT2, EP300, ERCC6, GATAD2A, GATAD2B, GSK3B, H2AB1, H2AC14, H2AC20, H2AC4, H2AC6, H2AC7, H2AC8, H2AJ, H2AX, H2AZ1, H2AZ2, H2BC1, H2BC10, H2BC11, H2BC12, H2BC12L, H2BC13, H2BC14, H2BC15, H2BC17, H2BC21, H2BC26, H2BC3, H2BC4, H2BC5, H2BC6, H2BC7, H2BC8, H2BC9, H3-3A, H3-3B, H3C1, H3C10, H3C11, H3C12, H3C13, H3C14, H3C15, H3C2, H3C3, H3C4, H3C6, H3C7, H3C8, H4C1, H4C11, H4C12, H4C13, H4C14, H4C15, H4C2, H4C3, H4C4, H4C5, H4C6, H4C8, H4C9, HDAC1, HDAC2, KAT2A, KAT2B, MBD3, MTA1, MTA2, MTA3, MYBBP1A, MYO1C, POLR1A, POLR1B, POLR1C, POLR1D, POLR1E, POLR1F, POLR1G, POLR1H, POLR2E, POLR2F, POLR2H, POLR2K, POLR2L, RBBP4, RBBP7, SF3B1, SMARCA5, TAF1A, TAF1B, TAF1C, TAF1D, TBP, TTF1

Column: 41467_2025_63315_MOESM6_ESM.xlsx-Supplementary_Data_4-Unnamed_35
Genes (20): POLR1A, POLR1B, POLR1C, POLR1D, POLR1E, POLR1F, POLR1G, POLR1H, POLR2E, POLR2F, POLR2H, POLR2K, POLR2L, RRN3, TAF1A, TAF1B, TAF1C, TAF1D, TBP, UBTF

Column: 41467_2025_63315_MOESM6_ESM.xlsx-Supplementary_Data_4-Unnamed_36
Genes (123): ACTB, ATF4, BAZ1B, BAZ2A, CAVIN1, CBX3, CCNH, CDK7, CHD3, CHD4, DDX11, DDX21, DEK, DHX33, EHMT2, EIF2AK3, EP300, ERBB2, ERCC2, ERCC3, ERCC6, FLNA, GATAD2A, GATAD2B, GSK3B, GTF2H1, GTF2H2, GTF2H2C, GTF2H3, GTF2H4, GTF2H5, H2AB1, H2AC14, H2AC18, H2AC20, H2AC4, H2AC6, H2AC7, H2AJ, H2AX, H2AZ1, H2AZ2, H2BC1, H2BC11, H2BC12, H2BC12L, H2BC13, H2BC14, H2BC15, H2BC17, H2BC21, H2BC26, H2BC3, H2BC4, H2BC5, H2BC9, H3-3A, H3C1, H3C15, H4C1, HDAC1, HDAC2, HEATR1, IPPK, KAT2A, KAT2B, MACROH2A1, MACROH2A2, MAF1, MAPK3, MARS1, MBD2, MBD3, MNAT1, MTA1, MTA2, MTA3, MTOR, MYBBP1A, MYO1C, NOL11, NOLC1, NOP53, NUCLEOLIN, PHF8, PIH1D1, POLR1A, POLR1B, POLR1C, POLR1D, POLR1E, POLR1F, POLR1G, POLR1H, POLR2E, POLR2F, POLR2H, POLR2K, POLR2L, POU4F1, PWP1, RASL11A, RBBP4, RBBP7, RRN3, SF3B1, SIRT7, SMARCA4, SMARCA5, SMARCB1, TAF1, TAF1A, TAF1B, TAF1C, TAF1D, TBP, TCOF1, TTF1, UBTF, UTP15, WDR43, WDR75, ZMPSTE24

Column: 41467_2025_63315_MOESM6_ESM.xlsx-Supplementary_Data_4-Unnamed_37
Genes (270): AAMP, AATF, ABCE1, ABT1, BMS1, BOP1, BRIX1, BUD23, BYSL, C1D, C1QBP, CEBPZ, CHD7, CUL4A, CUL4B, DCAF13, DDX10, DDX17, DDX18, DDX21, DDX27, DDX28, DDX3X, DDX47, DDX49, DDX51, DDX52, DDX54, DDX56, DHX30, DHX37, DIMT1, DIS3, DKC1, DROSHA, EBNA1BP2, EFL1, EIF2A, EIF6, EMG1, ERAL1, ERCC2, ERI1, ERI3, ESF1, EXOSC1, EXOSC10, EXOSC2, EXOSC3, EXOSC4, EXOSC5, EXOSC6, EXOSC7, EXOSC8, EXOSC9, FASTKD2, FBL, FBLL1, FCF1, FDXACB1, FRG1, FTSJ3, GAR1, GLUL, GNL2, GNL3L, GTF2H5, GTF3A, GTPBP10, GTPBP4, HEATR1, HEATR3, HELQ, IMP3, IMP4, IPO4, IPO9, ISG20, ISG20L2, KRI1, KRR1, LAS1L, LSM6, LTO1, LTV1, LYAR, MALSU1, MDN1, METTL15, METTL16, MPHOSPH10, MPHOSPH6, MPV17L2, MRM1, MRM2, MRM3, MRPL1, MRPL10, MRPL11, MRPL20, MRPL22, MRPL36, MRPS11, MRPS2, MRPS7, MRPS9, MRTO4, MTERF3, MTERF4, MTREX, MYBBP1A, NAF1, NAT10, NGDN, NHP2, NIP7, NLE1, NMD3, NOB1, NOC2L, NOC4L, NOL10, NOL11, NOL6, NOL8, NOL9, NOM1, NOP10, NOP14, NOP16, NOP2, NOP53, NOP56, NOP58, NPM1, NPM3, NSA2, NSUN3, NSUN4, NSUN5, NUCLEOLIN, NUP88, NVL, NWD2, PA2G4, PAK1IP1, PDCD11, PES1, PIH1D1, PIH1D2, PIN4, POP4, POP5, POP7, PPAN, PTEN, PWP1, PWP2, RAN, RBFA, RBIS, RCL1, REXO4, RIOK1, RIOK2, RIOK3, RIOX1, RIOX2, RNASEL, RPF1, RPF2, RPL10, RPL10A, RPL11, RPL12, RPL14, RPL23A, RPL24, RPL26, RPL27, RPL3, RPL35, RPL35A, RPL38, RPL3L, RPL5, RPL6, RPL7, RPL7A, RPL7L1, RPLP0, RPP25, RPP30, RPP38, RPP40, RPS10, RPS14, RPS15, RPS16, RPS17, RPS19, RPS2, RPS21, RPS24, RPS25, RPS27, RPS27L, RPS28, RPS5, RPS7, RPS8, RPSA, RPUSD1, RPUSD2, RRN3, RRP1, RRP15, RRP1B, RRP36, RRP7A, RRP8, RRP9, RRS1, RSL1D1, RSL24D1, SART1, SBDS, SDAD1, SHQ1, SIRT1, SLX9, SNU13, SRFBP1, SURF6, SUV39H1, TBL3, TENT4B, TFB1M, TFB2M, TRMT112, TSC1, TSR2, TSR3, URB1, URB2, USP36, UTP11, UTP14A, UTP15, UTP18, UTP20, UTP23, UTP25, UTP3, UTP4, UTP6, WBP11, WDR12, WDR18, WDR36, WDR43, WDR46, WDR55, WDR74, WDR75, XPO1, YBEY, ZCCHC4, ZNHIT3, ZNHIT6

Column: 41467_2025_63315_MOESM6_ESM.xlsx-Supplementary_Data_4-Unnamed_38
Genes (285): AATF, ABCF2, ABT1, ACTG1, AFG2A, AK8, APEX1, ARPC1A, ARPC4-TTLL3, BCAS2, BCCIP, BLM, BMS1, BOP1, BRIX1, BUB3, BUD23, CBX3, CCAR1, CCDC59, CCT2, CDC5L, CDCA8, CDK7, CDK9, CDKN2A, CENPB, COIL, CPSF7, CSNK1D, CSNK1E, CSNK2A2, CSTF1, DDB1, DDIT3, DDX1, DDX10, DDX18, DDX24, DDX27, DDX41, DDX42, DDX47, DDX49, DDX5, DDX51, DDX52, DDX54, DEK, DHX15, DHX33, DHX35, DHX37, DHX8, DKC1, DNAJC21, DNAJC5, DNAJC8, DNTTIP2, DPEP3, DUSP11, DXO, DYRK1B, EBNA1BP2, EEF1A1, EEF1A2, EEF1G, EFTUD2, EIF2AK2, EIF2S2, EIF2S3, EIF4A3, EIF5AL1, ELF1, ELOA, EMG1, ESF1, EWSR1, EXOSC1, EXOSC10, EXOSC2, EXOSC5, EXOSC6, EXOSC7, EXOSC8, FABP5, FAM120B, FARSB, FBL, FCF1, FEN1, FLNA, FRG1, FTSJ3, GNL2, GRSF1, GSTCD, GTPBP4, HEATR1, HMGN4, HNRNPC, HNRNPD, HNRNPF, HNRNPL, HNRNPR, HNRNPU, HP1BP3, IFI16, ILF3, IPO4, ISG20L2, KIF2C, KPNA3, KRI1, KRR1, KRT18, KRT7, LAS1L, LIN9, LSG1, LSM6, LTV1, LUC7L2, MAK16, MDN1, MED21, MPHOSPH10, MPHOSPH6, MRE11, MRM2, MROH8, MRTO4, MTG2, MTREX, MYBBP1A, NAT10, NCAPG2, NEDD4, NGDN, NHP2, NIFK, NKRF, NKX2-1, NOB1, NOC2L, NOC3L, NOC4L, NOL10, NOL6, NOL7, NOL9, NOM1, NOP14, NOP16, NOP53, NOP56, NOP58, NOSIP, NPM1, NPM3, NSA2, NSUN2, NSUN5, PA2G4, PAK1IP1, PARN, PCNA, PDCD11, PELP1, PES1, PHF6, PIN4, PINX1, PLRG1, PNO1, POLR1A, POLR1B, POLR1F, POLR2E, POLR2H, PPAN-P2RY11, PPIB, PRDX1, PRKDC, PRPF19, PRPF3, PRPF8, PWP2, RBBP4, RBIS, RBM19, RBM34, RBM4B, RCC2, RCL1, RFC3, RFC4, RING1, RIOK3, RIOX1, RMP24, RNF40, RPP14, RPP38, RPP40, RPS11, RPS3, RPSA, RRN3, RRP12, RRP15, RRP1B, RRP7A, RRP9, RRS1, RSL1D1, RTCA, RTCB, RUVBL1, RUVBL2, SDAD1, SENP3, SERBP1, SETX, SF3A3, SF3B6, SIRT7, SKIC2, SMC5, SNRNP200, SNRPD2, SNU13, SPOUT1, SPPL2A, SPTY2D1, SRFBP1, SRPK1, SRSF1, SRSF3, SRSF5, STEEP1, SUB1, SUV39H1, TBL3, TCERG1, TCOF1, THYN1, TLE1, TMA16, TOP1, TOP2A, TOPBP1, TRMT112, TRMT1L, TRMT6, TSLIG3B, TSR1, TSR2, TUFM, UBE2I, UBTF, UTP11, UTP14A, UTP14C, UTP15, UTP18, UTP20, UTP25, UTP4, UTP6, VRK1, WDR12, WDR3, WDR36, WDR43, WDR46, WDR74, WDR75, XPO1, XRN2, ZCCHC9, ZFC3H1, ZNF106, ZNF638, ZNHIT6

Column: 41467_2025_63315_MOESM6_ESM.xlsx-Supplementary_Data_4-Unnamed_39
Genes (69): ABCE1, BCCIP, DDX19B, DDX56, DNTTIP2, EIF4A3, ESF1, EXOSC9, HEATR1, KIF11, MAF1, MDN1, METTL15, MPHOSPH10, MPV17L2, MYC, NOL11, NOL8, NOLC1, NOP56, NOP58, NSA2, NUDT16, NUMA1, POLR1A, POLR1D, POLR2E, RIOX2, RPL17, RPL18, RPL19, RPL23A, RPL24, RPL26, RPL3, RPL35A, RPL7, RPL8, RPLP2, RPP30, RPS10, RPS11, RPS13, RPS14, RPS15A, RPS16, RPS21, RPS24, RPS28, RPS3A, RPS4X, RPS5, RPS6, RPS7, RPS8, RPS9, RPUSD2, RRN3, RRS1, SUPT5H, SUPT6H, SUV39H1, TAF1D, TRMT112, TTF1, UTP20, UTP4, WBP11, XRCC5

Column: 41467_2025_63315_MOESM6_ESM.xlsx-Supplementary_Data_4-Unnamed_40
Genes (226): ATF4, BAZ2A, CAVIN1, CBX3, CCNH, CDK7, CHD3, CHD4, DDX11, DHX33, EHMT2, EIF2AK3, ERBB2, ERCC2, ERCC3, ERCC6, FAU, FLNA, GATAD2A, GATAD2B, GTF2H1, GTF2H2, GTF2H2C, GTF2H3, GTF2H4, GTF2H5, H2AB1, H2AC14, H2AC18, H2AC19, H2AC20, H2AC4, H2AC6, H2AC7, H2AC8, H2AJ, H2AX, H2AZ1, H2AZ2, H2BC1, H2BC10, H2BC11, H2BC12, H2BC12L, H2BC13, H2BC14, H2BC15, H2BC17, H2BC21, H2BC26, H2BC3, H2BC4, H2BC5, H2BC6, H2BC7, H2BC8, H2BC9, H3-3A, H3-3B, H3C1, H3C11, H3C12, H3C15, H3C2, H3C3, H3C4, H3C6, H3C7, H3C8, H4C1, H4C11, H4C12, H4C13, H4C14, H4C15, H4C3, H4C4, H4C5, H4C6, H4C8, H4C9, HDAC1, HDAC2, HEATR1, IPPK, KAT2A, KAT2B, MACROH2A1, MACROH2A2, MAF1, MAPK3, MARS1, MBD2, MBD3, MNAT1, MRPL13, MTA1, MTA2, MTA3, MTOR, NOL11, NOLC1, NOP53, NUCLEOLIN, PHF8, PIH1D1, POLR1A, POLR1B, POLR1C, POLR1D, POLR1E, POLR1F, POLR1G, POLR1H, POLR2E, POLR2F, POLR2H, POLR2K, POLR2L, POU4F1, PWP1, RASL11A, RBBP4, RBBP7, RPL10, RPL10A, RPL10L, RPL11, RPL12, RPL13, RPL13A, RPL14, RPL15, RPL17, RPL18, RPL18A, RPL19, RPL21, RPL22, RPL22L1, RPL23, RPL23A, RPL24, RPL26, RPL26L1, RPL27, RPL27A, RPL28, RPL29, RPL3, RPL30, RPL31, RPL32, RPL34, RPL35, RPL35A, RPL36, RPL36A, RPL36AL, RPL37, RPL37A, RPL38, RPL39, RPL3L, RPL4, RPL41, RPL5, RPL6, RPL7, RPL7A, RPL8, RPL9, RPLP0, RPLP1, RPLP2, RPS10, RPS11, RPS12, RPS13, RPS15, RPS15A, RPS16, RPS17, RPS18, RPS19, RPS2, RPS20, RPS21, RPS23, RPS24, RPS25, RPS26, RPS27, RPS27A, RPS27L, RPS28, RPS29, RPS3, RPS3A, RPS4X, RPS4Y1, RPS5, RPS6, RPS7, RPS8, RPS9, RPSA, RRN3, RSL24D1, SIRT7, SMARCA4, SMARCB1, TAF1, TAF1A, TAF1B, TAF1C, TAF1D, TBP, TCOF1, TTF1, UBA52, UBTF, UTP15, WDR43, WDR75, ZMPSTE24
